Paper: PMC12194575
Gene lists read by software from the paper's tables and supplementary files (Rummagene). Names were converted to human gene symbols, whatever the organism studied; row order is not kept.

Column: jof-11-00432.nxml-Table_1-Isolate
Genes (6): MSH5 C6orf47 BAG6 CLIC1 GPANK1 PRB3
